Source: Rummagene, which extracts columns of genes from supplementary tables. Genes are given as human symbols even where the study used another organism, and not in the table's order.

Genes (7): CDH23, KCNQ4, MITF, MYO6, PCDH15, SLC26A4, TMC1
Column: 13578_2023_Article_1021.nxml--Gene
Caption: this section details the recent CRISPR/Cas9-mediated treatments that were applied to genetic HL (Table **3**)  In vivo studies utilizing CRISPR/Cas-based therapeutic strategies for genetic HLKCNQ4SaCas9-KKHMYO6TMC1SpCas9DFNB7/11DFNA36PCDH15CDH23SLC26A4MITFKlhl18

Paper: PMC10199548
